Source: Rummagene, which extracts columns of genes from supplementary tables. Genes are given as human symbols even where the study used another organism, and not in the table's order.

Genes (14): CEP290 DMRT1 HORMAD1 HSPB9 KIF2C MAEL NR6A1 NXF2 PASD1 SPACA3 SPO11 SYCP1 TDRD6 TTK
Column: rsob170156supp2.xlsx-200_MEI-Unnamed_7
Caption: Table S1. Results from the candidate screen

Paper: PMC5577452
